Paper: PMC7332987
Gene lists read by software from the paper's tables and supplementary files (Rummagene). Names were converted to human gene symbols, whatever the organism studied; row order is not kept.

Column: EMBR-21-e50047.nxml--Human_homolog
Caption: genes mentioned in this review have homologs in the human genome (Tables 1 and **2**)  Mouse genes discussed in the review with their predicted homolog in Drosophila and human (Homology score based on flybase.org algorithm)STK11MPC1PDK4CPT1APPARDPPARASIRT1HMGCS2WNT3LGR5CTNNB1NOTUMNOTCH1ATOH1SOX9MAPK14MAP2K6TP53
Genes (18): ATOH1 CPT1A CTNNB1 HMGCS2 LGR5 MAP2K6 MAPK14 MPC1 NOTCH1 NOTUM PDK4 PPARA PPARD SIRT1 SOX9 STK11 TP53 WNT3
